Paper: PMC10762524
Gene lists read by software from the paper's tables and supplementary files (Rummagene). Names were converted to human gene symbols, whatever the organism studied; row order is not kept.

Column: WJSC-15-1093.nxml--Unnamed_0
Caption: Human adipose tissue-derived MSCs (hAD-MSCs) were commercially purchased from Lonza (Cat# PT5006, Lot# 2**1**)  Cell surface characterization of human adipose tissue-derived mesenchymal stem cells based on the company analysis reportCD13CD29CD44CD73CD90CD105CD166
Genes (6): ALCAM, ANPEP, CD44, ITGB1, NT5E, THY1
